Source: Rummagene, which extracts columns of genes from supplementary tables. Genes are given as human symbols even where the study used another organism, and not in the table's order.

Genes (14): MUC4, SAMD4A, XK, NELL1, TBPL1, SYNCRIP, ARHGAP40, BCAS4, DLGAP4, POU3F2, PARP15, OTOP3, EXOC7, DHX35
Column: KEPI_18_2222473.pdf-1-Unnamed_2

Genes (13): DLGAP4, ARHGAP40, EXOC7, TBPL1, BCAS4, POU3F2, SYNCRIP, OTOP3, SAMD4A, DHX35, MUC4, NELL1, PARP15
Column: KEPI_18_2222473.nxml--Gene_s
Caption: stress in mothers (Figure 1d). All Bonferroni-corrected DMPs and gene annotations are listed in **Table 2**  Bonferroni-corrected differentially methylated positions in EWAS in mothers and newbornsCTA−339C12.1;CUX1SAMD4AEML2;MIR330PARP15MUC4RP11-64D24.2OTOP3DLGAP4ARHGAP40DHX35BCAS4KIF15;MIR564;TMEM42TBPL1EXOC7CTC−436P18.1;SMIM15SYNCRIPPOU3F2DNAJB9;PNPLA8;THAP5RP11-1391J7.1;TSPAN4NELL1AC108142.1BCAT1;RP11-662I13.3DIO3;DIO3OS;MIR1247

Paper: PMC10259347
